Gene lists read by software from the paper's tables and supplementary files (Rummagene). Names were converted to human gene symbols, whatever the organism studied; row order is not kept.

Genes (13): ITGA3 MAP1LC3A UBC STAM ITGB1 NRG1 KCTD7 VHL DIRAS3 FBXL19 RNF7 LGALS8 BIRC5
Column: cells-12-00897.nxml--Identified_ARGs
Caption: proteomic targets that have been shown to be dysregulated in large populations of patients (**Table 2**)  Key autophagy-related genes (ARGs) involved in GBM progression and respective modelsCDK12ABIRC5ITGB1ITGA3NRG1MAP1LC3ADIRAS3LGALS8STAMUBCVHLKCTD7FBXL19RNF7

Paper: PMC10047676
